Paper: PMC8555349 (part 5 of 6)
Gene lists read by software from the paper's tables and supplementary files (Rummagene). Names were converted to human gene symbols, whatever the organism studied; row order is not kept.

Column: 12935_2021_2279_MOESM4_ESM.xlsx-Table_S17-Unnamed_44
Genes (134): PSPH TICRR TYMS ZNF300 CASP3 MCM5 PTTG1 DLGAP5 MAD2L2 MYC CDC25C NUP37 SKA2 KIF11 SOX4 ALG3 LAMC1 ARHGAP11A CDCA2 TXNIP DSN1 NEK2 ASPM RACGAP1 LAMB1 H3C10 PRC1 DTL MCM8 FANCD2 E2F8 HJURP H2AX CENPU MKI67 HOXA9 RBL1 CENPL MCM3 EXO1 TPX2 LMNB1 DBF4 KIF2C STK17B CLIC4 RAD18 PNP DHFR MTHFD2 TMPO EME1 SMC4 PCLAF RPL8 RCC2 NUF2 RPL24 CDCA8 KIF18B MYBL2 AURKA ORC1 ATAD2 TUBA1A ZBTB20 BRIP1 RBMX H4C15 UBE2T LBR GLI2 PARPBP TCF7L1 MELK P4HA1 HMGB2 DAB2 CDC20 STK17A CCNB1 DDX39A POLE2 NDC80 UBE2C RPS27 CENPE GINS1 BLM GINS2 FANCI RPS25 FAP EZH2 CEP135 AURKB FPGT RNASEH2A HAT1 SPC25 DIAPH3 CTNNAL1 MTFR2 TRIP13 CDCA7 H1-2 MCM7 TOP2A MYB SGO2 KPNA2 MAPRE1 TK1 BRCA1 CHEK1 PBK CDK1 PLK1 ASCC3 CDCA4 CDC45 NME1 ORC6 COTL1 MCM6 NUP107 UHRF1 FOXM1 KIF20A CDC6 PSTPIP2 UBE2E1 ESPL1 RFC4

Column: 12935_2021_2279_MOESM4_ESM.xlsx-Table_S17-Unnamed_45
Genes (137): ALG3 FMC1 CDCA8 SNX5 FKBP9 RAD51AP1 HAT1 LMNB1 DEPDC1 ZIC1 IGF2BP2 GINS1 LBR POLQ STK17B RMI1 NCAPG FIRRM DHFR ECT2 RRM1 DDX39A COTL1 ASPM SMC4 CDCA7 RAD54L MKI67 PLOD2 MCM8 CDCA4 NEK2 MTHFD2 MCM4 MCM5 HAUS1 CDC6 HOXA9 MCM10 CDC25C POLD3 SAMHD1 RFC3 PBK RPS27 FAP CENPU TCF12 GINS2 CELSR1 CDC20 KIF2C MYB SGO2 TOP2A TRIP13 FOXM1 KIF11 RFC4 DLGAP5 CTNNAL1 CSRP2 PDE3A CENPW CDT1 TFAP2A CHEK1 EXO1 CDK1 POLE2 TAX1BP3 RECQL4 LDHA MCM6 SOX4 CDCA7L SPC25 RPS25 GINS4 CDC25A MCM2 STAG1 HDAC1 WEE1 POLA1 UBE2T TMPO RAD18 NCAPH PLK1 SHCBP1 ZCCHC7 DSN1 KNL1 PRC1 TP53 CEP135 CCNB1 SKA2 BORA NDC80 BRIP1 CENPM NUP205 RACGAP1 TPX2 TUBA1A HMGB2 GSTP1 PCLAF TIFA ORC1 CDK2 ATAD2 UHRF1 HJURP RCC2 UBE2C AURKA MCM3 PSTPIP2 TMED9 AURKB CENPL E2F2 ATAD5 CHEK2 PARPBP BLM BRCA1 WDR76 EZH2 TYMS ACTG1 DEK CASP3 NEIL3

Column: 12935_2021_2279_MOESM4_ESM.xlsx-Table_S17-Unnamed_46
Genes (130): CHEK1 KNL1 CDC20 ORC6 CENPU E2F8 GINS4 FANCI MCM4 MCM2 RNASEH2A NIBAN1 NUP205 CDK4 TK1 CCNB1 AURKB PCLAF BARD1 FKBP5 NCAPH NDC80 RPS27 NEIL3 WEE1 LBR RCC2 FILIP1L CDC6 SPC25 DDX39A POLE2 CDCA8 MYBL2 DLGAP5 CDK1 AMMECR1 GTSE1 RPL13 EXO1 GINS1 HAUS1 RPL12 SGO2 TUBA1A PRC1 MCM7 CBX3 HOXA9 ATAD2 KIF4A ZBTB20 ERCC6L TPX2 BRCA1 ATAD5 E2F2 DHFR EZH2 BRIP1 ECT2 IGF2BP2 STAG1 MCM10 SKP2 HMGN2 SNRPD2 TCF12 KIFC1 MKI67 FKBP9 CDK2 ILF2 CDC25A KPNA2 CIP2A KIF20A MCM3 TYMS MAPRE1 RAD51AP1 MYC NUF2 TOP2A EYA2 TMPO CENPE SNX5 H4C3 RCC1 FOXM1 UBE2S LAMC1 SMAD5 SNRNP40 GLI3 CHAF1A UBE2C ITGB3BP RPL5 MCM5 AURKA S100A6 CHEK2 KIF20B PDLIM5 RRM1 UBB AR CAPG SMC4 PBK RFC4 POLA1 KIF2C CDCA5 KNTC1 PITX1 SAMHD1 H2AC20 PNP UHRF1 GINS2 MTBP ESPL1 HDAC1 PTTG1 KIF23 GSTP1 NEK2

Column: 12935_2021_2279_MOESM4_ESM.xlsx-Table_S17-Unnamed_47
Genes (126): KIFC1 CDK1 DLGAP5 PCLAF CNN2 RCC2 CDK4 EZH2 NDC80 CBX3 HSPA5 KIF18B GLI2 MCM3 ARHGAP11A CAPG MCM10 BRCA2 GTSE1 SGO2 SMC4 PPIA CHEK2 UBE2T SP100 TTK KIF20B RPS27 TUBA1A TMPO CDC20 ZC3HAV1 CENPE SKA3 KNL1 TYMS RFC4 PLOD2 STK17A DHFR NEK2 KIF4A MAD2L1 TCF7L1 RNASEH2A TPX2 CCNA2 ATAD2 HMGB2 POLE2 TGIF2 CHEK1 RAD51AP1 FOXM1 CDCA8 KIF2C EME1 CDK2 S100A6 CENPH STK17B HELLS NCAPG RACGAP1 ERI1 GINS3 CCNB1 CDC6 MKI67 PRIM1 SPC25 GADD45A RRM1 PRC1 KIF23 ESPL1 CDCA5 MCM5 POLA1 PLK1 CASP3 KPNA2 MTHFD2 NEK6 PTTG1 MCM2 SKA1 DEPDC1 NUP107 HOXA9 CENPU KNTC1 NCAPH GINS2 SNRPD2 CIP2A MAGED4B BRCA1 E2F8 HJURP ZWINT SKP2 AURKB TTC38 RAD54B FKBP5 DDX11 PRELID1 SUV39H2 H2AX LDHA SHCBP1 DSN1 ECT2 UBE2E1 FANCD2 SKA2 LMNB1 HDAC1 UBE2S ERCC6L RBBP8 CDCA7 H4C3 UBE2C TOP2A

Column: 12935_2021_2279_MOESM4_ESM.xlsx-Table_S17-Unnamed_48
Genes (130): NEK2 SNX5 RACGAP1 CHEK2 HELLS ARHGAP11A BLM PSPH CDCA8 PLK1 RCC2 PTPN12 WDHD1 MCM10 SHCBP1 PPIA GSTP1 PLOD2 TPX2 MAD2L1 BRIP1 DTL TMPO MKI67 FOXM1 PARPBP SGO2 CENPL CDC20 KIF11 RPS27 ACTG1 TK1 AURKB UBE2C PRIM2 SNRNP40 PRC1 H4C3 CASP2 MTHFD2 CCNA2 CDC45 CENPW BARD1 CDCA7 HJURP PCNA PBK MCM6 FILIP1L SKA1 ACTL6A DHFR LMNB1 RAD54L UHRF1 HAT1 MCM5 NCAPG RBBP8 TRIP13 DLGAP5 CNN2 SKA3 CENPU RPS9 MAPRE1 POLD1 KNTC1 EXO1 CCNB1 HMGB2 KPNA2 UNG NEIL3 TICRR ATAD2 HMGN2 DEK TOP2A DEPDC1 FBXO32 POLE2 CDK1 MCM2 STK17B ZC3HAV1 NDC80 KIF18B EYA4 BAZ1A ORC1 RPL10A TIMELESS ADH5 ERCC6L CAPG NUF2 ESPL1 CHEK1 BARX1 LDHA WEE1 EFHC1 EIF5A EZH2 WDR76 MCM4 SMC4 NFKB2 SKA2 FAM111A H2BC9 FANCI ZWINT CENPH DDX39A TRIB3 FANCD2 CTNNAL1 SKP2 DSCC1 ZIC1 RFC3 PTTG1 NCAPH KIF23 H2AC20 TP53

Column: 12935_2021_2279_MOESM4_ESM.xlsx-Table_S17-Unnamed_49
Genes (125): UNG KIFC1 KIF2C TAGLN2 CDC20 RBBP8 PRC1 RFC4 TICRR ORC1 RAD51AP1 PCLAF POLD1 KIF20A SIX4 TTC38 E2F8 NIBAN1 CHEK1 NCAPG2 H2BC11 SHCBP1 BARD1 AURKA EXO1 ZWINT POLA1 EYA2 CDCA7 RBMX PTTG1 ITGB3BP ASPM KNTC1 LMNB1 MYBL2 DTL PLK1 MAPRE1 RAD54L FANCD2 PBK CCNA2 RACGAP1 CDCA8 ERCC6L PDE3A HDAC1 BCAT1 CTNND1 POLE H2BC9 POU3F2 MKI67 ACTL6A MCM3 TTK TYMS MCM5 TPX2 SNRPE H2AC20 FOXM1 EZH2 RPS9 KPNA2 YBX1 KANSL2 DLGAP5 CDT1 H3C12 BRCA1 HK2 SGO2 KIF18B MCM10 ECT2 CTNNAL1 SKA3 HAUS1 DHFR DDX39A SKA1 RAD54B NCAPH GTSE1 PLOD2 WEE1 NEK2 KIF11 PON2 ESPL1 NUP205 CDC45 DSCC1 NUF2 NCAPG H4C3 NEK6 RCC2 RPL35A CDC6 GINS2 HAT1 HMGN2 MTHFD2 AURKB CENPE UBE2C HELLS TOP2A PARPBP TMPO SKA2 KIF23 HMGB2 HJURP RPL5 MAD2L1 BAZ1A SP100 TRIP13 KIF4A CBX3 DEPDC1

Column: 12935_2021_2279_MOESM4_ESM.xlsx-Table_S17-Unnamed_50
Genes (125): RBMX CDC6 GCH1 SNX7 PBK SDCBP ERCC6L SKA3 RACGAP1 CDK1 KIF20A PPIA TK1 BCAT1 PCNA KNL1 CENPL WDHD1 TTK CDCA7 NEK2 NDC80 SNRPE CCNA2 HMGB2 HOXB9 TPX2 CENPH KIF11 KIF2C ARHGAP11A DLGAP5 NCAPG KNTC1 ADH5 RPS27 KIF20B NUP205 MCM3 LDHA ZWINT P3H4 ESPL1 MCM5 RBP1 HELLS AURKA LRR1 BRCA2 RNASEH2A CSRP2 RPL18 NCAPH RAD54L H4C11 MYBL2 SPC24 ITGB1 CIP2A RCC2 SPC25 TMED5 MCM2 SKP2 POLD3 H3C7 TFEC BLM RAD51AP1 MKI67 CDCA5 WEE1 RBBP8 GINS2 KIFC1 PLK1 ASPM HJURP SIX1 CDC20 H2BC9 GATA4 GINS4 TAGLN2 CENPU MCM7 MCM4 DTL PARPBP E2F8 STAG1 PHPT1 FOXM1 NUF2 TYMS SKA2 NPM1 FANCD2 POLA1 ECT2 CENPE PRELID1 CHEK1 CENPW DSCC1 MAD2L1 CDC45 PLOD2 DHFR CBX3 MCM10 CCNB1 TRIB3 SNX5 UBE2T PCLAF KPNA2 UHRF1 MCM6 BARD1 PRIM2 H2AX PRC1 NEIL3 TRIP13

Column: 12935_2021_2279_MOESM4_ESM.xlsx-Table_S17-Unnamed_51
Genes (122): CDC20 SKA3 ING3 RACGAP1 DDX39A PBK PCLAF CCNB1 RBMX FOXM1 MCM5 EZH2 NEK2 TOP2A NEK6 SGO2 NEIL3 ATAD2 TMPO ASPM CENPW ADH5 SNX7 FBL HOXD13 LDHA TYMS KIF18B PLOD2 ITGA4 UHRF1 CBX3 PTTG1 RAD18 CCNA2 H2BC12 COTL1 MCM7 MCM3 H2AC20 TTK SRBD1 ZWINT MDM2 IGF2BP2 TIPIN HAT1 KIF4A DEPDC1 MCM2 BMP2K UNG H4C9 H2BC9 ERCC6L RNASEH2A TFDP1 TK1 RAD54L BARX1 RBP1 HK2 H4C3 TRIP13 CSRP2 FANCI HJURP ORC1 POLD1 NIBAN1 RFC3 SALL4 RFC4 MAD2L1 RCC1 DLGAP5 DUSP1 TPX2 TIMELESS CNN3 DSCC1 CDC25C KIF20A SPC24 ASCC3 BARD1 SKP2 KIFC1 BLM NUF2 DTL GINS2 HELLS ECT2 DSN1 RPL35A PMF1 RAD51AP1 TFAP2A BORA KIF20B BRCA1 NDC80 MYBL2 KIF2C HMGN2 ELF4 DHFR AURKB FIRRM DIAPH3 PLK1 H2AX POLA1 SNX5 SDCBP KIF23 CHEK1 KNL1 GINS3 CDCA2 KIF11

Column: 12935_2021_2279_MOESM4_ESM.xlsx-Table_S17-Unnamed_52
Genes (116): CHEK1 AURKB TYMS CIP2A RPA3 TTK DSCC1 NCAPG TIPIN DEPDC1 CCNA2 DLGAP5 SALL4 H4C3 PRC1 TIMELESS HMGB2 RNASEH2A PBK GINS2 STK38 HJURP YES1 BORA DSN1 ITGB3BP CDK1 RACGAP1 UBE2T HELLS MCM3 SPC25 ZWINT UHRF1 SPC24 ORC1 TPX2 PRIM2 TFDP1 CENPL NUP205 HAUS1 ESPL1 SKA2 PCLAF CDK2 MCM5 ASPM ATAD2 NUF2 NPM1 MCM4 FANCD2 H2BC11 KIF2C CENPU RAD51AP1 PTTG1 LGMN NDC80 MYBL2 MCM10 DDX39A PSMC3IP PCNA CDT1 NEK6 CCNB1 MKI67 RPS27A CCT6A KPNA2 ODC1 E2F2 MCM7 SKA3 FBL KNTC1 KIF23 MYDGF ZMYM1 BCL7C E2F8 FAM111B NEIL3 BRCA1 TRIP13 CHAF1A CDCA2 CDCA8 AURKA KIF18B CDC20 RCC2 YBX1 ORC6 TK1 RAD18 H3C12 CDC45 WDHD1 RBMX RFC3 NCAPH SNX5 COTL1 PSTPIP2 SMC2 BARD1 FOXM1 CNN3 FAM111A HK2 MAD2L1 CBX3 POU3F2

Column: 12935_2021_2279_MOESM4_ESM.xlsx-Table_S17-Unnamed_53
Genes (122): SHCBP1 UBE2T GATA4 CBX2 SPC25 ORC6 HK2 TAX1BP3 TIMELESS CBX3 FANCD2 PLOD2 ARHGAP11A HJURP PSPH KNL1 TK1 MCM2 RFC4 MCM4 CDK1 SP100 UHRF1 TOP2A MCM10 TTK TIPIN RAD51AP1 ELK3 AURKB KIF11 DEPDC1 ZWINT NUP107 HMBS CIP2A KPNA2 ZNF410 RCC1 ATAD2 RAD54B PBK MKI67 MCM3 CCNB1 ZMYM1 GCH1 SIX1 ERCC6L PDLIM5 LBR CDCA8 RACGAP1 RPL18 DEK H2BC11 FIRRM H3-3A CENPL SKP2 HELLS SDF2L1 DDX11 SGO2 HMGB2 POLE WEE1 YES1 UNG KIF18B ORC1 PYCR1 P3H4 TRIP13 EZH2 P4HA2 ECT2 PAICS SMC4 KIF20A PCNA DSN1 CDC25C H3C7 AURKA CENPU PPIA H3C12 NCAPG ESPL1 WDHD1 E2F8 KNTC1 CENPM NUP205 PRIM2 NEIL3 PTTG1 CHAF1A TRAIP ITGB1 MAD2L1 H4C11 RNASEH2A CCNA2 KIF23 EIF5B GINS3 IGF2BP1 HMGN2 TMPO SKA3 KIF4A NUF2 DHFR GINS4 MCM5 NKX2-5 FN1 CENPE POLD3 CHEK1

Column: 12935_2021_2279_MOESM4_ESM.xlsx-Table_S17-Unnamed_54
Genes (118): MIS18A RACGAP1 CIP2A LDHA HOXB9 RAD51AP1 HELLS PAICS HJURP PCNA METTL1 TYMS FAM111A RPS12 H1-5 BRCA1 E2F7 CDCA7L BARD1 CENPH ATAD2 NKX2-5 PTPN12 DLGAP5 DIAPH3 CDC45 EXO1 CDC25C KNL1 MCM2 GINS2 NUF2 TFEC TTK MCM4 KIF20A CENPE KNTC1 CCNB1 BLM RPS3 H4C15 ESPL1 H2BC12 POLD1 POLE2 MTBP ESCO2 RNASEH2A H2AX CBX2 RFC3 EZH2 CDK1 DSCC1 KIF23 KIF2C ASPM RPA3 KIFC1 MAD2L1 RPL23A ARHGAP11A CDC20 CASP3 KIF18B HMGN2 IGF2BP1 TRAIP CDT1 DEPDC1 MYBL2 KIF4A HMGB2 UBE2T CENPM PCLAF MELK TOP2A PRIM2 NCAPG ADAM17 KPNA2 FOXD3 PTTG1 HOXD13 RAD18 H4C9 NCAPH ZWINT E2F8 HK2 FOXM1 CDCA8 ERCC6L MCM8 PLK1 NCAPG2 SGO2 DDX39A CAPZA1 DEK E2F2 SPC24 CDK2 TMPO SKA2 SPC25 CCNA2 CENPU RAD54L SKA3 UBE2C TIMELESS PBK MKI67 CHEK1 KIF11

Column: 12935_2021_2279_MOESM4_ESM.xlsx-Table_S17-Unnamed_55
Genes (112): EXO1 UBE2C ZWINT FIRRM BLM CPSF3 WEE1 PRC1 CCNA2 UHRF1 ITGB3BP CDC25C BCL7C PRIM1 PCLAF PSMC3IP LRR1 HJURP NCAPH CDC20 RNASEH2A KIFC1 SKA3 HELLS SPC25 TFDP1 MYDGF MAD2L1 H4C3 RECQL4 ITGAV CDCA2 PYGL SEM1 ANP32B DSN1 FILIP1L BTG3 IGF2BP1 NME1 RAD54L HMGB2 MCM5 RDM1 RACGAP1 H4C14 HEY1 CCNB1 CCZ1 PTTG1 TRIP13 GINS3 RPS5 KIF18B CDCA8 TIPIN PAICS TYMS KPNA2 ATAD2 HMGN2 ARHGAP11A TMPO RPL18 H4C11 ASPM AURKA MCM4 PCNA CBX3 KNTC1 MKI67 POLE2 CENPE AURKB PSPH CDCA7L CENPH RPA3 PBK CHEK1 ZBTB20 ORC6 TOP2A E2F7 LBR TK1 KIF23 SHCBP1 TIMELESS MYBL2 RPL7A KIF2C GINS2 H4C9 NDC80 BRCA1 UBE2E1 NCAPG PHC2 RPS14 TCF7 MYB APRT ORC1 SKA1 TTK FOXM1 CDK1 H2BC11 IGF2BP3 KNL1

Column: 12935_2021_2279_MOESM4_ESM.xlsx-Table_S17-Unnamed_56
Genes (106): KIF20B CDCA7 PML AURKB TUBA1A PSMC3IP RFC2 ITGB3BP KPNA2 TOP2A CDK2 NCAPH H3C12 ETV4 RFC4 SP100 RPL27 PDLIM5 HAT1 EXO1 GART SKA3 TMPO SGO2 ASPM SHCBP1 GINS2 CCNB1 PBK CENPE CENPU TRIB3 FOXM1 CHEK2 SMC5 H2AC19 RACGAP1 RPL23A PTTG1 SPC25 CNN3 KIF23 TPX2 BRCA1 EZH2 KIF4A ATAD2 CHAF1A CDC6 ARHGAP11A SIX4 KIF18B TRIP13 MCM5 ITGA4 UBE2S BTG3 ERCC6L TIMELESS PSMA2 IGF2BP3 RPA3 AHCY RCC2 NCAPG RAD51AP1 SMC2 ZBTB20 CDCA2 MCM8 GINS3 ESCO2 SALL4 PRC1 CENPM DLGAP5 H3C15 MELK PRIM1 IGF2BP1 PARPBP BARD1 RAD54L METTL1 CCNA2 MCM2 CDK1 ODC1 CHEK1 HELLS TICRR SRBD1 EIF3I HJURP AHR NUP107 MKI67 H4C11 ZWINT P3H4 CDC25C CDC45 LDHA CCZ1 PRIM2 RRM1

Column: 12935_2021_2279_MOESM4_ESM.xlsx-Table_S17-Unnamed_57
Genes (106): ESPL1 SHCBP1 MCM7 TRIP13 H2BC11 CDK1 CDC20 COTL1 ASPM LDHA KIF20A RUNX1 SGO2 POLE2 TAX1BP3 UBB NONO GINS1 UBE2C RDM1 CIP2A ODC1 RPS14 CDCA7 LMNB1 GINS2 KIF11 CENPU TOP2A HMBS PBK CNN3 SPC25 TICRR TPX2 ERCC6L CDC25A AURKB HPS3 ILF2 HMGB2 PAICS DSCC1 EXO1 PYCR1 LAMB1 CYFIP1 UBE2S LRR1 NCAPG ESCO2 POLA1 SPC24 BRIP1 RACGAP1 MKI67 TMPO ARHGAP11A TFDP1 SIX1 MCM5 RFC2 CDK2 BTG3 SMC4 RAD18 HELLS PYGL BORA NCAPH WEE1 PTTG1 NUP205 CCNA2 SDF2L1 ZWINT SMC2 REST CBX3 RUVBL1 CENPH HK2 HJURP SELENON PCLAF MTFR2 SEM1 ITGB3BP EZH2 PLK1 SKA3 RNASEH2A AURKA ECT2 MIF4GD ELF4 PCNA SKA2 RBMX FILIP1L NDC80 H2BC12 KIF23 ALKBH2 BRCA1 PSTPIP2

Column: 12935_2021_2279_MOESM4_ESM.xlsx-Table_S17-Unnamed_58
Genes (104): E2F8 UBE2C ITGB3BP KIF18B RFC3 KIFC1 UHRF1 CDC45 CDT1 MAD2L1 CDK1 E2F7 MKI67 PCNA MCM7 CLIC1 GTSE1 MCM2 TIMELESS MIS18A CDCA7 CENPH POLH ODC1 SPC25 TK1 FANCD2 SELENON ATAD2 POLD2 MTFR2 NUP205 FKBP5 TUBA1A H3C8 CENPE HELLS LYAR TRIP13 BRCA1 H2BC11 PRC1 BARD1 TFDP1 TIFA MCM3 FAM111B RRM1 RAD54L CBX3 GART CDC6 GINS3 KIF2C CENPM KIF4A NCAPG2 KPNA2 CIP2A H4C15 RACGAP1 CEP135 KNL1 SHCBP1 H2AC19 GINS2 EZH2 HMGB2 HJURP RPS16 ERI1 SDF2L1 TPX2 FOXM1 WTAP POLD1 CHEK1 FOXD3 ESPL1 NONO STK38 CHEK2 ESCO2 NCAPG UBE2T LBR CENPU CDCA8 STK17B CDK2 PBK CCZ1 RPA3 BRIP1 CAPG TTK KIF11 KIF23 PRIM1 SALL4 RFC2 PAICS SGO2 ARHGAP11A

Column: 12935_2021_2279_MOESM4_ESM.xlsx-Table_S17-Unnamed_59
Genes (105): TRIP13 SEPTIN2 NCAPG2 UBB H2BC11 MYB CDC25A SDF2L1 RFC3 AURKA CHEK2 FANCD2 NEIL3 ETV4 POU3F2 RAD51AP1 MCM3 IGF2BP3 UBE2S HELLS RFC4 LAMB1 ILF2 GINS3 RPL5 ITGB3BP RACGAP1 MCM6 CENPE NCAPG KIF23 KIF20A CCNA2 ARHGAP11A ZWINT UBE2C UBE2T CCNB1 CDCA7 H1-5 MAPKAPK3 UBE2E1 KRT18 MKI67 RTKN2 CENPM PARPBP LMNB1 HOXA9 SAP30 SYNE2 SKA3 RAD18 DHFR BARD1 WDHD1 STK17B MCM8 KIF2C FAM111A HMGN2 TYMS DSCC1 TCF3 MCM5 H4C14 H3C10 ZNF300 TOP2A TIMELESS H2BC9 CLIC1 CDC20 CAPG PRC1 SLC10A4 SPC25 BRCA1 RPL7A MAP7D3 PAICS MELK TCF7 HJURP SHCBP1 KIF4A EXO1 KIF11 PSMC3IP SKA1 ODC1 PCLAF FIRRM HMGB2 RRM1 MAD2L1 TRAIP MAPRE1 CDC45 GINS1 POLD1 H2AX RMI1 ELF4 CENPQ

Column: 12935_2021_2279_MOESM4_ESM.xlsx-Table_S17-Unnamed_60
Genes (93): CCT6A KIFC1 PSMC3IP RAD54B TICRR PCNA SPC25 FN1 DSCC1 PBK RPA3 MCM8 DEK GTSE1 H2AX KIF2C H4C9 CDK1 BARD1 ATAD2 NCAPG2 CENPW LMNB1 RACGAP1 AURKB KIF23 FOXM1 GINS2 RPS27 H2AC19 ESPL1 RFC3 CCNA2 GINS1 HJURP CDCA8 TIFA CDCA7 KIF4A EZH2 IGF2BP1 KIF20A CDK2 TK1 CDC6 MAD2L1 MCM5 RPL8 RNASEH2A CDC45 UBE2S PLK1 KPNA2 NEK2 NCAPG KIF20B ESCO2 CDC25A DHFR MKI67 CCZ1 E2F8 LBR MELK ASPM CDC25C ORC6 SMC2 SKA2 DIAPH3 BRCA1 TTK ORC1 ECT2 PYCR1 CENPU DBF4 SEM1 IGF2BP3 REST H3C15 RAD51AP1 H3C7 CNN3 HOXA9 BTG3 CDCA2 PRC1 ITGB3BP DLGAP5 UBE2C TOP2A MIS18A

Column: 12935_2021_2279_MOESM4_ESM.xlsx-Table_S17-Unnamed_61
Genes (97): UBE2T RFC3 MKI67 ITGB3BP SINHCAF TIPIN ATAD2 TWIST1 TAX1BP3 CDCA7 CDCA2 AURKA ASPM TWF1 RAD54L PHC2 CDK2 CENPE TFDP1 RTKN2 EZH2 MCM6 ODC1 H3C7 NEK2 NFIL3 CYFIP1 HAT1 PRC1 POLA1 PRDM1 KIF2C TPX2 TAGLN2 PYCR1 MAD2L1 DBF4 CIP2A KIFC1 RPL27 TOP2A KPNA2 CEP135 CDK1 ZWINT CDC45 BLM RAD18 PMF1 DIAPH3 MCM5 SEM1 ELF4 CTNNAL1 RFC2 ORC6 UBE2C CNN3 CDK4 PCNA TCF7L1 GINS2 CNTLN TTK TRIP13 KIF18B CENPM SHLD2 LMNB1 CDC6 RPL7A NCAPG2 WTAP RPA3 AURKB CCNA2 FOXM1 KIF4A DSCC1 EIF2S3 MELK TRIM24 SKA3 NUP107 ERI1 KIF11 KIF23 CASP6 CDC20 MCM8 NPM1 HAUS1 RPSA GINS3 MCM3 UBE2S HNRNPA1

Column: 12935_2021_2279_MOESM4_ESM.xlsx-Table_S17-Unnamed_62
Genes (96): SAAL1 H3C10 GINS1 H2AC19 KIF2C CDCA5 NCAPH ITGB3BP NCAPG2 FOXM1 SHCBP1 ZNF107 CDC6 H2AX SMC2 RAD54L ATAD2 PSMC3IP CCNA2 PBK GINS2 TK1 SPC25 RACGAP1 CDC25A RPSA SIM1 SPC24 RBL1 RTKN2 DDX11 UBE2C MELK CDC45 ORC1 MAPRE1 CIP2A TYMS WEE1 SALL4 CENPE CCZ1 MAD2L1 RPL30 HK2 DEPDC1 MCM6 KIF20B LBR H1-5 LMNB1 CDCA7L PRC1 NEK2 ZWINT RCC1 HELLS LAMC1 MKI67 CASP2 HAUS1 RECQL4 PCNA H3C8 RFC4 RCC2 CBX3 KPNA2 MYB DHFR MAPKAPK3 VIM CDK1 INTS12 RMI1 KIF4A HJURP CDCA7 POLA1 MYBL2 FANCD2 MTHFD2 TRIM24 DTL RPLP0 TTK H3C7 ESPL1 CDC20 TIPIN SMC4 SKA2 CCNB1 HOXC6 LIN9 CENPU

Column: 12935_2021_2279_MOESM4_ESM.xlsx-Table_S17-Unnamed_63
Genes (94): YEATS4 RAD54B GTSE1 LBR H2BC9 GINS2 RCC2 MYBL2 POLQ ATAD5 KIF4A IFI16 NCAPG2 CCNA2 UBE2S LMNB1 RBBP8 ASPM ECT2 RAD54L GINS3 SIM1 CTNNAL1 KPNA2 H1-5 SGO2 ODC1 TOP2A RCC1 H3C7 TAGLN2 TWIST1 MAD2L1 NUP205 DTL RPL30 LDHA UHRF1 NCAPH NME1 SKA2 SMC2 DDX11 EIF4A3 HMGB2 GINS4 MCM7 CCT6A CDC6 MCM2 RFC4 CDCA8 CIP2A SEM1 KIF18B RPS13 H2AX GLI3 ITGB3BP MCM5 LAMC1 BORA CASP6 KNL1 WDHD1 CENPQ CDC20 FANCD2 KIFC1 ZNF107 DEPDC1 RAD51AP1 MCM10 DDB2 KIF11 KIF2C POLA1 MTHFD2 CDC25A RUNX1 ATAD2 GINS1 RACGAP1 CDCA7 UBE2T ZWINT RPS27 PRDM1 DIAPH3 PTTG1 CDCA4 PARPBP PSMC3IP DAB2

Column: 12935_2021_2279_MOESM4_ESM.xlsx-Table_S17-Unnamed_64
Genes (95): CDK4 MKI67 ECT2 POLD1 MCM10 BLM WDR76 RTKN2 AURKA SKA2 ASPM TK1 KIF23 NEK2 LMNB1 NME1 CDC25A CDCA8 RAD54L IFI16 DBF4 CDK1 TTK RFC3 TFDP1 E2F8 NDC80 CENPM NCAPH ARHGAP11A MCM3 DEPDC1 RFC2 CDK2 H3C7 MELK LRR1 CDC45 KIF2C TMPO KIF11 TFAP2A PCNA CDT1 POLE2 RPS4X TIPIN H4C9 AURKB SKA3 NCAPG FOXM1 EBF3 UBE2S RECQL VIM DLGAP5 H1-5 NEIL3 IGF2BP2 FBXO32 MAD2L1 RFC4 MCM6 SMC2 SNRNP40 MCM7 SINHCAF TYMS KIF18B LDHA DHFR KPNA2 CTNNAL1 GINS2 SALL4 KIFC1 CENPU UHRF1 RRM1 PARPBP PLK1 BORA MCM4 WDHD1 MCM2 TOP2A TWF1 HOXC6 RFWD3 DDX39A RECQL4 TUBA1A FANCD2 DTL

Column: 12935_2021_2279_MOESM4_ESM.xlsx-Table_S17-Unnamed_65
Genes (85): NONO WDR76 H2AC20 RCC2 H3C7 ITGB1 BCAT1 NDC80 WEE1 KIF23 CCNA2 GTSE1 SKP2 CDC20 MCM10 MAD2L2 SKA2 POLD1 OSR2 DHFR KNL1 LYAR SKA3 UBE2E1 RCC1 PCNA TYMS SIX4 SNRPE MAD2L1 KIF2C SNRNP40 GINS1 CDCA4 DBF4 MCM6 CDC25A NCAPG2 BRCA1 SHMT1 MKI67 KIF4A DCAF13 ZWINT HK2 ORC1 IFI16 MCM4 MYC KPNA2 CIP2A RFC4 ESPL1 UBE2T AURKA MIS18A E2F8 CLSPN ARHGAP11A UHRF1 IGF2BP1 EZH2 IGF2BP2 TTK NEK2 H4C3 STAT5A ESCO2 PRC1 POLE2 CHAF1A CCNB1 SMC2 CENPQ MCM7 KIF11 PTTG1 DSCC1 CASP2 MCM5 TRIP13 FANCI MCM3 RFC2 DLGAP5

Column: 12935_2021_2279_MOESM4_ESM.xlsx-Table_S17-Unnamed_66
Genes (89): RPS9 CDC45 H3C10 DIAPH3 CLIC4 RPS25 CIP2A E2F8 CDCA5 PCLAF CCNA2 RACGAP1 RNASEH2A EIF4A3 RBBP8 NDC80 CENPE KPNA2 MCM5 VIM CDK1 CENPW MCM7 CCNB1 CDCA8 DBF4 POLE2 KNTC1 SPC25 MYB MCM3 KIF18B KIF23 H1-2 SNRNP40 POU3F2 ORC1 MDM2 NCAPG2 NONO KRT18 CHEK2 TPX2 NCAPH RBL1 NUF2 ECT2 CDC25A CDC25C DSCC1 EZH2 POLA1 LRR1 MAD2L1 BORA MCM2 RRM1 PSMC3IP H1-5 CREB3L2 WDHD1 SMC2 NEK2 KIF2C AURKB ZIC1 DTL ZNF300 TOP2A GADD45A SNRPE DHFR KIF20A MCM6 RCC1 LYAR RFC3 ZFP36L1 MYBL2 RCC2 AURKA TFAP2A DLGAP5 KIFC1 ATAD5 PBK DEK KIF4A SKP2

Column: 12935_2021_2279_MOESM4_ESM.xlsx-Table_S17-Unnamed_67
Genes (84): NEK2 HK2 ATAD2 RAD51AP1 NDC80 UBE2T FOXM1 MCM6 APRT HMGB2 RPL7A SKA3 CDCA4 KPNA2 ECT2 MELK CDC45 PCNA MCM2 RPS9 KIFC1 ETV4 LBR RPLP0 RRM1 WEE1 CENPE CDK1 KIF23 CCNA2 MCM8 MYDGF MCM7 GADD45A UBB GINS4 PRC1 DEPDC1 MYB ERCC6L SEM1 NCAPG2 SKA2 WDHD1 BRCA2 CDCA5 GTSE1 AURKA RNASEH2A CCNB1 RTKN2 SMC4 LYAR DLGAP5 BLM FANCI DTL E2F8 TRIP13 CDC20 ARHGAP11A NUF2 CDC25C TICRR DAB2 SAP30 ASPM GART UBE2S TMPO ZC3H12A KNL1 CDK4 MYBL2 IGF2BP3 MYC ZWINT TGDS TTK MAD2L1 CIP2A SMC2 IGF2BP1 TOP2A

Column: 12935_2021_2279_MOESM4_ESM.xlsx-Table_S17-Unnamed_68
Genes (77): LIN9 MCM6 H1-2 CBX3 CDK4 NCAPH BRIP1 GINS1 MCM10 DIAPH3 PARPBP POLE2 CCNA2 KIFC1 ATAD2 KIF4A CENPM LBR PDIA3 GART KIF2C NUP37 ETV4 NEK2 AURKB HJURP COPZ1 SNX7 SHMT1 KIF11 RNASEH2A DBF4 CENPE SUV39H2 HMGB2 FOXM1 SKA1 RMI1 RTKN2 CDCA4 CDCA5 ESPL1 CIB1 PCLAF RAD51AP1 CDT1 TCEA1 DTL CDK1 TK1 SMC4 KIF23 PUM3 ECT2 LDHA NEIL3 TTK MELK CDCA8 MCM7 AURKA MCM8 H2AC20 EXO1 UBE2S RRM1 ATAD5 MKI67 PRC1 UBE2C PTTG1 GLI2 ZWINT TRIP13 MAD2L1 H3C12 E2F7

Column: 12935_2021_2279_MOESM4_ESM.xlsx-Table_S17-Unnamed_69
Genes (82): TUBA1A MAD2L2 UHRF1 MAD2L1 POLD2 WEE1 SHCBP1 NCAPH MELK RTKN2 LMNB1 TOP2A GINS1 FOXM1 ETV4 FANCD2 RUNX1 MDM2 MCM6 HK2 VIM RFC4 H4C11 PNP MYDGF AURKA PBK MYB NUF2 RACGAP1 MCM4 HELLS KIF23 MCM10 CCNA2 E2F8 NCAPG EXO1 DSCC1 ATAD2 TMPO PLOD2 KNL1 KIF20B DEK TRIP13 DDB2 TP53 BLM MKI67 DIAPH3 CDCA4 CEP135 E2F7 TYMS ARHGAP11A RPN1 COMMD2 SHMT1 PLK1 ZWINT RAD51AP1 KNTC1 ITGB3BP CHAF1A RPS13 DLGAP5 MYBL2 CENPE WDR76 UBE2S HMG20B UBE2C MCM8 SMC4 DHFR TAGLN2 ECT2 NDC80 KIF2C RECQL4 CDK4

Column: 12935_2021_2279_MOESM4_ESM.xlsx-Table_S17-Unnamed_70
Genes (80): RFWD3 PLK1 LBR UBE2S CCNA2 CDK2 CHAF1A PARPBP CENPE NEIL3 FAM111A ODC1 GART RFC3 MAD2L1 TCF7 MELK SHCBP1 ERCC6L NEK2 CHRNA5 DLGAP5 LIN9 KIF11 KIF2C SPICE1 ELK3 BORA DBF4 POLR2G PCNA STK17B MCM8 PCLAF CDK1 MCM10 IGF2BP3 MKI67 ETV4 H2BC12 RPL18A POLE2 ECT2 PITX1 NCAPH UBE2C COTL1 NCAPG2 POLA1 RPS27 UBE2E1 CIP2A PAICS MYB SHMT1 ESPL1 SKA1 KIF20A RPS4X GINS2 SIX4 TK1 NUF2 CEP135 LDHA RNASEH2A DIAPH3 DHFR KIF18B CENPW DCAF13 MYBL2 LMNB1 LRR1 BARD1 TOP2A ITGB3BP NCAPG MCM6 FANCD2

Column: 12935_2021_2279_MOESM4_ESM.xlsx-Table_S17-Unnamed_71
Genes (81): NUF2 TP53 EZH2 GLIS3 KCTD9 MCM8 FAM111A TOP2A NEK2 EXO1 NUP37 KIF4A POLD2 DDX39A DEPDC1 DTL NCAPG RBBP8 CDC6 MCM2 GINS2 CBX2 DIAPH3 BRIP1 POLQ CDT1 H3-3A CDC45 NDC80 LMNB1 FIRRM E2F8 CCNB1 NCAPH ECT2 PARPBP DYNC2I2 BORA MAD2L1 ESPL1 SAAL1 RFC4 CDCA2 CDC20 MTFR2 HELLS KNL1 BRCA2 SMC4 H2AX LDHA MELK PBK PTTG1 MCM10 TIMELESS LAMC1 ITGB1 RAD51AP1 ASPM AHCY PAX3 GTSE1 CENPU RACGAP1 CENPM MCM6 WDR76 ESCO2 CDCA5 SHMT1 RMI1 KIF2C GART AURKA TAGLN2 CDK1 CHEK1 AURKB H4C15 MYBL2

Column: 12935_2021_2279_MOESM4_ESM.xlsx-Table_S17-Unnamed_72
Genes (77): CENPU GTSE1 LBR PLK1 MAGED4B PTTG1 ERH AURKB RPS8 MCM6 EXO1 ESPL1 ATAD5 BRCA1 PRIM2 H4C14 H3C8 NDC80 CENPM FANCD2 KIFC1 NCAPG2 RCC1 SMC4 MELK CDC6 WEE1 DHFR MTFR2 ITGB3BP OSR2 H4C3 ASPM CDT1 NUF2 RBBP8 TMPO DEPDC1 SMC2 CDCA2 LRRC42 AURKA NEK2 GINS2 RNASEH2A PSMC3IP FANCI CDK1 COTL1 FAM111A NCAPG MYBL2 HELLS UNG POLA1 BRIP1 COPZ1 DYNC2I2 PRC1 EZH2 TPX2 CRTAP NCAPH KPNA2 CNN2 MAD2L1 PNP LMNB1 CSRP2 GART SHMT1 IGF2BP3 CCNA2 RRM1 KIF2C ELK3 TIMELESS

Column: 12935_2021_2279_MOESM4_ESM.xlsx-Table_S17-Unnamed_73
Genes (83): EZH2 GLI2 TCEA1 NPM1 CDK2 HELLS NCAPG2 NDC80 CBX2 LBR CDT1 CENPE NME1 ZIC1 HMGB2 NUF2 MTFR2 RPS16 TTK CDCA5 AURKA CENPM PTTG1 GART UBE2C CCNB1 PCLAF LAMC1 AURKB POLQ ETV4 ESCO2 H3C12 BRIP1 MCM10 CIP2A MKI67 CDC25C TOP2A TCF12 CBX3 KIF2C GTSE1 NEK2 MCM6 ZWINT GLIS3 PARPBP KNTC1 NCAPG ZMYM1 LRRC42 ANP32B WDHD1 ING3 KIFC1 AHCY EOMES PSMC3IP RACGAP1 ERCC6L PRC1 MYB RCC2 MNX1 NCAPH ADH5 MCM5 CCNA2 UBE2S RNASEH2A CDCA2 MAD2L1 DSCC1 KIF11 HASPIN H2AC19 CDK4 DDX39A POLE2 RFWD3 CENPW DBF4

Column: 12935_2021_2279_MOESM4_ESM.xlsx-Table_S17-Unnamed_74
Genes (70): FANCD2 PRIM1 KIF4A AURKB PTTG1 TIPIN HJURP RACGAP1 GTSE1 LMNB1 MAGED4B CENPE PARPBP FOXM1 MYB MYO1B PLK1 BRCA2 UBE2C CDC20 HASPIN BLM NCAPG2 MCM10 WDHD1 NUF2 H3C8 POLR2G CLSPN MELK BRIP1 IFI16 ZMYM1 ZC3H12A POLD2 NEK2 DHFR DLGAP5 NEIL3 SBNO2 MYC UNG ORC1 CDCA2 PITX1 SKA2 MKI67 CDCA7 CDC25C RRM1 EXO1 PRC1 RPS16 RPS27 MYBL2 DIAPH3 TMPO MNX1 H2BC12 ARPC5 DSCC1 CCNA2 NCAPH TRIP13 NCAPG RFC2 TCEA1 ZWINT CENPU KIF20B

Column: 12935_2021_2279_MOESM4_ESM.xlsx-Table_S17-Unnamed_75
Genes (70): HMGN2 CLIC4 SKP2 MELK SKA1 TIPIN OSMR KIF23 TTK ODC1 BTG3 POLQ HASPIN UBE2S DNAAF5 H3C15 CIP2A PARPBP NDC80 CENPE SNX7 H2BC9 HAT1 NCAPG2 KNTC1 RTKN2 CLIC1 ORC1 PBK KPNA2 LBR HROB BRIP1 BRCA2 NEK2 EZH2 E2F8 MAD2L1 NCAPG CENPW CHEK2 CCNA2 DHFR RAD51AP1 GTSE1 ADH5 NUF2 KIF20B RMI1 SNRPF YEATS4 CDC25C PAICS KIF20A CENPM KIF4A TK1 LIN9 TCF12 BRCA1 ORC6 TRIP13 TYMS ASPM DSCC1 KIF2C ESCO2 MCM5 RUNX1 RBL1

Column: 12935_2021_2279_MOESM4_ESM.xlsx-Table_S17-Unnamed_76
Genes (71): RFWD3 HAT1 MKI67 PSMC3IP H4C9 PLK1 KIF4A MCM10 RAD51AP1 PAICS SHCBP1 MCM3 CCNA2 HJURP SGO2 TRAIP TEC RPS27A KNL1 YEATS4 CDCA2 NIFK TYMS ETV4 BRCA1 PCNA TPX2 PBK ZWINT NDC80 ORC1 HROB KIF18B RPL10A MCM8 H2AC19 WDHD1 SMC4 CCNB1 PRIM2 FANCD2 DHFR CENPE RFC3 NEK2 KIF20B DIAPH3 TOP2A TCF7 UBE2C KNTC1 LMNB1 ESCO2 TMPO MCM2 KIF23 GTSE1 VAT1 AURKB NCAPG2 TAGLN2 NCAPH UHRF1 ASPM PARPBP ACTL6A NUF2 CDT1 MYDGF AURKA RUNX1

Column: 12935_2021_2279_MOESM4_ESM.xlsx-Table_S17-Unnamed_77
Genes (70): WEE1 FANCD2 H2AX PLOD2 SPC24 PLK1 HMGN2 RFC3 IFRD2 UBE2C CCNA2 RAD51AP1 H2BC9 RBL1 MKI67 KIF2C FIRRM ERCC6L H3C7 CNN2 TPX2 FBXO32 TIPIN TK1 FANCI CENPU MCM6 CDC25A DIAPH3 MIS18A CDCA8 PRC1 ECT2 CDK4 PAICS NME1 NEK2 RPA3 CDK1 CDCA5 AURKB CDC45 UBE2T RCC2 MELK KPNA2 POLA1 TOP2A PTTG1 RACGAP1 KIF23 SKA3 CREB3L2 MCM10 CENPW CDCA2 BARD1 CCNB1 MYC PBK IGF2BP2 PRAME SMC4 SINHCAF SHCBP1 ATAD2 MCM7 PARPBP GART BTG3

Column: 12935_2021_2279_MOESM4_ESM.xlsx-Table_S17-Unnamed_78
Genes (74): MCM6 MELK H2AC20 TOP2A MYO1B HJURP SKP2 PARPBP GLIS3 TYMS KIF4A MCM7 UBE2S BRCA1 CDC6 SKA2 CENPU RRM1 PLK1 ZWINT CENPE RACGAP1 CSRP2 HASPIN KIF20A EXO1 NCAPG RNASEH2A TP53 NCAPH MYDGF TMED9 DIAPH3 RFWD3 HELLS H3C10 BTG3 NCAPG2 PSMC3IP PRC1 STK17B UBE2C HAT1 KIF2C PBK NPM1 PLOD2 TRIP13 ATAD5 KIF18B CHEK2 SKA1 GINS1 BARD1 RCC1 BRIP1 ESCO2 RFC2 TMPO AURKA EZH2 WDR76 AURKB CHRNA5 SH3PXD2B TTK CENPM H3C7 DTL ACTL6A VAT1 TRAIP ODC1 H4C11

Column: 12935_2021_2279_MOESM4_ESM.xlsx-Table_S17-Unnamed_79
Genes (69): MAD2L1 ZWINT DHFR RFC2 CDC20 CDC45 CENPH ATAD2 CDC6 HMGB2 STAT5A TFDP1 AURKA DIAPH3 NUF2 PBK EME1 MYBL2 KIF4A SH3PXD2B GINS4 KIF11 EXO1 SHCBP1 LYAR PRIM2 PCNA UHRF1 TK1 KNL1 LMNB1 DTL CDCA8 RAD54L CHEK2 PAICS ERCC6L KIF23 PRAME MTFR2 MCM4 VAT1 RPL8 BRCA2 PTTG1 TRIP13 UBE2C CENPM PRC1 RPL23 SKP2 LRR1 DCPS SGO2 GTSE1 CLSPN RFWD3 CENPW EZH2 DLGAP5 SKA3 RAD51AP1 RMI1 RAD18 CENPU CCNB1 NEIL3 BLM ASB9

Column: 12935_2021_2279_MOESM4_ESM.xlsx-Table_S17-Unnamed_80
Genes (66): UBE2S SMC4 SGO2 GTSE1 PRC1 VAT1 SKP2 CSRP2 LYAR GINS1 MIS18A ERH TFDP1 SKA3 E2F8 ODC1 GINS3 MYC RFWD3 EIF5B RAD51AP1 CDK4 CDC25C CDK1 HMGN2 RAD18 ORC1 PTTG1 ARHGAP11A NCAPH ERCC6L UBE2C TPX2 NDC80 KIF4A CENPE CDC20 CDCA5 TP53 HASPIN GART BRCA1 CENPM LBR TTK PCLAF H2AX DSN1 PLK1 PCNA RPN1 RAD54B FIRRM NMD3 EIF3E MCM3 AURKB MTHFD2 PAICS POLA1 DNAAF5 TK1 KNTC1 H2BC12 CHEK2 MCM4

Column: 12935_2021_2279_MOESM4_ESM.xlsx-Table_S17-Unnamed_81
Genes (65): RUNX1 WDHD1 E2F2 ERCC6L H4C15 PRIM1 SPC25 TTK RFC3 PARPBP PCNA DCPS HSPB1 MCM3 MAD2L1 SNRNP40 ATAD2 DBF4 RACGAP1 CCNB1 CDCA8 NSMCE2 GINS1 PCLAF MKI67 CDCA5 REST OSMR CDCA2 ASPM CDC6 POU3F2 ERI1 EZH2 KIF23 DHFR DTL TMPO CENPM TOP2A RAD54L WDR76 FANCI VPS25 KIF11 DIAPH3 ITGB3BP MTFR2 TGIF2 TYMS NCAPG2 HOXA10 CDC20 H4C3 BRCA1 RFWD3 CHEK1 MAPRE1 RAD51AP1 PLK1 BTG3 SKA2 MCM4 CENPU GLIS3

Column: 12935_2021_2279_MOESM4_ESM.xlsx-Table_S17-Unnamed_82
Genes (62): TIPIN RUVBL1 MYB CCNA2 CENPM CLSPN H2AX HAUS1 ASPM RFC3 CENPH EZH2 CHEK2 REST ITPRID2 POU3F2 ADAM17 RAD51AP1 CDC25A LDHA DONSON MCM10 EME1 MCM3 MCM7 PSME2 MCM2 CDC20 CHEK1 ASB9 KIF2C UBE2S CENPW PTTG1 RFC4 MCM8 PBK FIRRM UBE2C ADSL TK1 PRC1 HMGN2 HMGB2 CCT6A KIFC1 CDC6 CDCA8 EXO1 SKA2 SKA3 TYMS RPL13A SULT1C4 CETN2 BRCA1 KIF20A WDHD1 H4C14 FAM111A SKA1 GTSE1
